Paper: PMC6985164 (part 2 of 2)
Source: Rummagene, which extracts columns of genes from supplementary tables. Genes are given as human symbols even where the study used another organism, and not in the table's order.

Column: 41598_2020_58290_MOESM3_ESM.xlsx-mRNA_Up_in_SNF_Subtype2-Hugo_Symbol
Caption: Supplementary File 2
Genes (391): GAS1, GALNT9, ADIPOQ, NRG1, CD70, KCNJ12, WDR86, TNNI2, PDGFRL, CAV1, S100A2, NIBAN3, GFPT2, TMEM45A, ARSI, L1CAM, CXCL5, PLOD2, B4GALNT4, SLC2A5, KLK6, TMEM52B, COL5A2, KANK4, TREML2, TESK1, STAP1, CILP, BPI, PTGS2, SERPINE1, FCAMR, CD19, DEFB1, SLCO1B3, MUC21, MEIS3, ANKK1, FMNL1, NKX2-8, TMEM158, COL6A6, COL6A3, C8G, IGFL3, UNC5C, SOX11, SOX14, PCDHGA3, IFNL1, MELTF, VASN, GDF6, RGP1, CPB2, ALOX15B, AIM2, SLC1A6, COL12A1, BNC2, PGLYRP2, MMP9, SPOCK1, ROS1, SPHK1, ZNF114, LY6D, LIPF, LTB, ARMC12, DNAH11, ARHGAP23, SORCS2, TMEM40, SLCO1B1, LEP, TRARG1, NGFR, MMP13, COL5A3, FAM171A2, COL11A1, COL1A1, MROH2B, SVOPL, MYL2, CYP4F22, CALCA, KRT78, XIRP2, SLC7A10, SERPINA9, GSDMC, ADAM12, CYP24A1, KLHL4, SNCAIP, MLC1, PLIN1, OLFML2A, PDE10A, CYP27C1, NUAK1, PAX5, B4GALNT1, CDH2, FGF5, LOXL2, PF4V1, TNFSF14, NTNG1, MCF2, CSN3, BACH2, ANKRD1, ITGB3, CLXN, SMOC1, FGF11, THRSP, EDIL3, DUSP9, SLC37A2, FOXC2, ENTHD1, CLEC1B, MME, LHX5, SULF1, CRP, GRIK2, IGLON5, CLCA4, RGS20, CTSK, CSRP3, DLK2, C1QTNF3, SP8, TEKT1, CILP2, LOX, CD79A, HCAR3, PANX2, ZNF385D, KLK2, KISS1, AVPR2, TMPRSS11D, TENM2, TMEM213, KRT17, GREM1, NUP210L, SLAMF9, DOC2A, TRPM8, ASGR1, NETO1, NCCRP1, DMRTA2, FN1, FGF23, ALPK2, ERMN, IL33R, SPRR2A, PPFIA4, LRRC15, COX6B2, KRT23, FCER2, CCL13, IL20RB, SLCO6A1, FCRL1, MEDAG, MS4A1, FAT2, CPXM1, TP63, ERICH3, ANKUB1, ADGRG3, ITGA11, FRMPD2, GAS2L2, ACTN2, RFLNB, CASP14, PLAT, KRT5, CLDN1, INSL6, FDCSP, TNMD, EREG, TWIST1, P4HA3, CCN5, SRPX2, KRT14, IL11, IBSP, STAC, CIDEA, ADH7, NKX2-1, FPR2, CGB2, FCRLA, RHCG, CAPN14, ZNF750, CD79B, MMP8, IP6K3, HTR7, VEGFC, COL7A1, APOL5, LBP, CA1, CD22, CP, FOXE1, CAMK2A, PLEKHG4B, SLC11A1, CLMP, PKD1L2, ASGR2, PTHLH, SLC5A5, FCRL5, GPC6, NPBWR1, TMEM200B, NXPH4, TRIML2, DRC1, MMP17, FNDC1, CD1A, KCNMB4, GPR12, MMP2, ITGA5, PLPP4, MRAP, EN1, IFNL2, TREM1, KRT74, UCN2, AQP9, COL5A1, COL6A1, NLRP13, GPR87, BBOX1, CRYGN, KRT81, CLEC18B, VTN, IL1A, SAA4, S1PR5, CXCR5, HCAR2, MYBPC1, ARHGAP20, UNC5A, PLAU, RHAG, ICAM5, KRT6B, RTL1, TIMP3, ADD2, XIRP1, PLA2G5, SEMA3D, CST5, FAP, VAX1, CFHR1, PRDM13, COL1A2, PRB1, LYPD2, IFNL3, ADAMTS12, GALR2, AMZ1, KLK8, GALNT15, KLHDC7B, IGF2BP1, WT1, COL6A2, ZNF469, ACP7, COXFA4L2, CCL21, ST8SIA1, CCDC190, MCHR1, GUCA1A, TG, OBP2B, AEBP1, FAM181A, VWCE, PNPLA5, CDH26, SAA1, AICDA, CLEC4M, SLC24A2, FAT3, ATP6V0A4, COL3A1, SIGLEC14, P2RX5, DCBLD2, CCL8, LRRC17, MMP11, MMP23B, SCGB1A1, PDCD1, CCL26, RGS4, SPOCK2, CAPNS2, BLK, IL13RA2, FABP4, MRC2, HTR2C, MYF5, EPGN, TGM4, SPANXC, HMGA2, FBN3, POSTN, PXDN, COLEC12, LIPK, COL8A1, DMRT3, TNFRSF18, CCN4, ISM2, PEG10, TNC, SIGLEC6, GRIN3B, FCGR3B, WDR38, LYPD3, CSF3R, GXYLT2, CR2, ADAMTS7, VPREB3, PTX3, VGLL3, SERPINB13, SNCG, MAP3K19, TCL1A, PRB2, ZBBX, MYL1, CXCL13, IGSF1, UPK3B, AXL, HES2, WNT3A, EPYC, ANGPTL2, THBS2, CYP4B1, CGB1, MSMP, MB

Column: 41598_2020_58290_MOESM3_ESM.xlsx-Methylation-Hugo_Symbol
Caption: Supplementary File 2
Genes (1575): DRC4, TMEM170B, C12orf71, METTL8, TG, ITPKC, PCBP3, LONP2, MYO1G, NUS1, C11orf21, MATN1, NDUFS1, WDR24, TMBIM1, FAH, CCDC24, PAK2, PRDM2, TOMM20L, THADA, EVA1B, SALL2, PRTG, RAB5C, CMTM5, TSPAN15, ACO2, TUBB2A, NR2F6, SLC6A1, SIGLEC10, ZBTB47, DOK6, TMCO6, CLSTN3, INAVA, SNRPD1, TM4SF4, MS4A6A, CYP2B6, VSTM4, CNPY1, ADAMTS4, ALAD, KANK4, TIMMDC1, SMAD6, ZNF44, NOSTRIN, BNIP3, ACTRT3, EFNA3, FAM171A1, ACBD5, SRCAP, HTRA1, TP53TG3B, PLXNA1, CCDC68, DEPDC1B, FZD5, GALNT4, MYEF2, APBA1, RAB11FIP1, AIF1, LGMN, SLC2A11, STAB2, PLPP5, RYR2, ERICH3, SERTAD2, CXCL6, PMVK, TMEM72, CHI3L1, FGF14, DOK3, IL1RAP, NUDT8, REP15, PRR15L, KIF18B, KLRG2, NCKAP1L, PRR29, JAML, STAC, LARP1, C9, OCIAD2, IRF5, ABHD2, SLC19A3, TMEM240, FGF11, GPBAR1, HESX1, TCF3, PSTK, NHERF4, LASP1, GNG4, C6orf120, GPR85, TMEM171, KMO, SLC25A25, TRPV2, LRP5, ERG, SOX13, MFGE8, CRB3, AMPD2, TUBA1C, EMILIN1, PSPH, RGS19, GALK2, PFKFB3, CHRNG, TIMP2, MARCHF4, RBBP8NL, MAPKBP1, LY9, LUZP2, ZDHHC1, STON2, MOXD1, IL10, GPR161, LIN7A, VWA3B, FCGR3B, MYO10, MAML3, PDE3A, CD58, IQCH, GPR39, MARCHF11, NCKAP5L, UTP4, DHRS12, TSPAN8, CLCNKB, TDRKH, VMAC, SLC13A4, PDCD1LG2, FBLN7, AKR1B10, P2RY14, CCDC169, RALGPS1, SFRP2, ABCB1, VIM, MS4A7, PLEKHO1, CLRN3, FPR3, ARHGAP10, CEBPE, HLX, TRIM2, ZFP28, SPN, TMEM179B, LIMD1, AFMID, CDK20, SUSD1, BPI, BTN3A3, NAPEPLD, CPNE5, LMCD1, CLEC4A, EMP3, ITGA4, NDUFS2, LGR4, RAB11FIP4, SPMIP6, ESRP1, ARHGAP25, FBXO32, TTC27, S100A8, FNDC1, CHN2, TRMT61A, CNOT12, RNF43, SLFN13, LAMB3, PPP1R1B, RAVER1, SYCE1L, OXSM, HTRA4, NDE1, SELENOH, KCNK2, CAPN9, EML4, TCEA3, HOMER1, CCDC198, CCL19, NWD2, GOLGA7B, TXNIP, PIP4K2A, CCSER2, WDFY4, HSD11B2, NRXN3, ABCA10, PCNX2, SZRD1, ELL2, UBE2E2, LCP2, WWP2, ERBB3, PRKG2, AGFG2, NLRP3, MORN1, CDH17, MFAP2, SPRY2, PRKD1, NCF4, CALD1, SLMAP, MFAP5, TMEM177, MYH9, CKS2, GFI1, APBB1IP, MT2A, LHX9, ADORA3, SLC8A2, HYAL4, MFNG, ANO7, CLCA1, KCTD14, ACP1, ADGRG1, IARS2, C11orf87, SENP2, CD48, GIMAP6, TNNI1, FBXL14, ZC3H7A, MYO1E, MAMDC2, TRPA1, KLHL25, WDR17, GRID1, SERPINF1, MMP9, RAD51D, SLC35F2, KLKB1, PRKCB, AP1B1, MARK2, PPP3CC, WNK2, TCF7L1, RASSF5, CYP1B1, CTDSP1, CFAP65, NSD2, HOXD4, KCTD4, ITGB3, SLC36A1, STIM1, FGFR3, DPEP2, SLC8A1, C1orf54, ACTA2, CD177, LYL1, PDLIM2, FGF5, FRY, EVI2A, DCLK1, HSD11B1, UBE2QL1, COLGALT2, NR0B2, SLC17A1, PIK3R5, KLHDC8A, HLCS, MAB21L1, SLC9A9, UMPS, RNF125, DHDDS, CHDH, SCAP, FBN1, KIAA0930, ATP2C2, PDCD2L, CLSTN2, MAML2, HNF1B, UBASH3B, ARRDC1, MTFR1L, SCIMP, COL13A1, PHKG2, GOT1, RETSAT, PAK1, FAT4, HHIPL2, CCL3, ITGA8, BCAS1, PLAU, PDE11A, UBAC2, AQP9, HARS2, RAB31, EVPLL, NPY1R, MACC1, MS4A8, LAPTM4B, FAM81A, ABHD16A, FGF1, CCDC80, CUX1, LAMA1, CORIN, FNBP1, S1PR4, MRPS10, TSPAN4, AKNA, MN1, SLITRK5, CCDC12, OSTF1, DENND3, SRI, THEMIS2, SLC6A19, COPS8, CASP7, LAIR1, DTYMK, NDFIP2, STK39, ACAP1, PLEKHN1, COL4A4, ADSS1, LEF1, FBXL13, KCNIP4, KIAA0319L, ILDR1, RUBCNL, ACOX1, BSCL2, SPATC1, COG7, IZUMO1, GYPC, KBTBD12, ONECUT1, CYS1, SCN1B, STAP2, CYSTM1, KLHL3, LEFTY1, TREM2, TRIM69, STXBP6, SP1, ST8SIA5, H2AC25, LPCAT4, CNNM2, PPP1R13B, TPM3, STK17A, SERINC4, RSU1, LDHD, CREB3L2, CD79A, CNN1, GPR37L1, C10orf95, TGFB2, BMP1, NR4A3, CREM, CNGB1, UPF1, HOMER3, TMCC1, KRT81, MSMB, CD46, OCA2, CYTL1, CTRC, BCO1, PPIL6, GAPT, ALDH3A2, TCHH, GFPT2, IL4R, MINDY1, PLA2G10, PIGS, EEIG1, FYN, MKNK2, KLHDC9, IL21R, GPD2, VWF, C6orf136, NAPA, SPARC, FNIP2, BHMT2, POLN, HNF1A, NELFB, PHLPP2, ANKK1, GLS, SH3GLB2, SYN3, SORL1, SUMF2, ADCY2, TARBP1, SNRPA, KRT1, SLIT2, VIL1, STK24, QSOX1, PLPP7, MTFP1, ACY3, TSPAN2, APOBEC3C, TUFT1, PWWP2B, SLC10A4, MYL4, HECW2, AGR2, INPP5J, STC2, GABRB2, PNLIPRP1, CCS, LPXN, ZNF366, DAG1, GSAP, PYGL, INHBE, RNASE4, GLI2, SEMA4D, SHISA7, USP54, EMCN, KIF5C, MUC13, TMEM37, PLXND1, PLA2G1B, SKI, NACC2, SRD5A3, CIMIP2C, TOM1L1, FASTK, HGD, TREM1, FILIP1L, ADCY7, SNAP29, BICD2, CRACD, DHCR24, FEM1C, TFR2, TM4SF5, CPNE1, EZH2, SEMA3E, GPR146, SIAE, KLHL14, PKD2, SPI1, C4orf36, TBC1D24, AKAP13, RBPMS2, PODNL1, CDO1, PLA2G4F, OSM, TULP3, MMRN1, MME, PDE4D, CNKSR1, GLB1L, CTTN, VTI1B, CPLX2, ARHGAP22, VWDE, SCUBE3, PCDHGA11, CDC42EP5, MARVELD2, TMEM52B, YY1AP1, RAD50, ATOSB, ADAMTSL1, VIPR2, ALG1L2, DUSP14, PAQR4, SLC45A3, RUNDC3B, TNFAIP6, WTIP, NCR1, MED16, ARHGDIB, CBARP, ANP32A, CSF1R, COL24A1, CPNE2, ITK, ATP6V0E2, DMBT1, CR2, ZNF282, SPON2, LRP12, DENND11, MREG, NFAT5, LCOR, CD300A, OSBPL9, BACE2, GEMIN7, SGPL1, PLA2G4D, GSTA1, KIF12, SPATA20, ATXN1, C1orf216, BTLA, KLHL23, NQO2, FAM53C, PPM1H, PTK2, ZNF385A, GLRA1, CDK14, POU6F2, FNDC11, TCIM, COBL, MGP, AIFM3, SEC61A1, USP21, RPS24, DGKI, LDLRAD1, SCG5, PHETA1, ARL6IP1, TRPV6, TBXA2R, WDR86, IRF6, UCN2, IL1B, HEG1, NID2, ITM2C, NLRC3, MMP10, MARK1, KNOP1, SKP1, GPHRB, RHBDD2, MSH3, CTNND1, ANKRD22, PPP1R18, USP44, COL9A1, PADI2, MOB3A, DAGLB, RCSD1, SCARF1, GPR180, CTTNBP2, HCLS1, ITGA11, STAU1, SAXO5, ZBTB2, MED13, TEF, PLPPR5, RGS10, CCL24, KPNA6, ABHD15, KLF14, DOP1B, EHF, CSNK1D, ENTPD8, GATM, SHTN1, STXBP4, PSD2, LRRC32, ADH1C, SMIM19, HYAL1, BEND6, PDE1A, MYO1B, LRMDA, SLAMF8, LIPN, DAGLA, FBLN2, B4GALT3, SLFN11, KLRG1, SFRP5, KCNQ5, NTMT2, KALRN, MYO18A, PIM1, PRRX1, TMPRSS9, TNFRSF8, FMNL1, CREB3L1, TYROBP, CASP2, MAGOHB, DND1, PXDN, SRGN, NAA60, ZNRF2, HDAC1, LOXL2, GMFG, SHISAL2A, SPOCK3, LGALS4, WIPF1, TPM4, ID1, PHTF2, TBC1D2, B3GALNT2, AAMP, RPP30, TPD52, ADPRHL1, PTPN22, MRPL49, STPG2, NEMP2, CTSH, DCBLD1, CR1, LRRC43, FMNL3, THBS3, TXNL4A, OSR1, PKD1, DYNC1LI2, RAB4A, AGAP1, EVL, CTNNA3, CENPL, SPR, PCDHA4, EPHA3, WBP1L, KIF3B, CORO2A, ARHGAP15, AFG3L2, PLAAT4, ESPNL, TNFSF8, WWP1, RAB20, AKR1C4, RRAS, TMC8, CTNNAL1, MYOF, POU2AF3, CAPZB, MEF2B, CDH11, TRIO, CACNA2D4, GIMAP1, CAV1, CLMP, PLEKHA7, BHLHA15, SEMA3B, CDC14B, CISD3, TMEM131L, INPP4A, CD300E, VEGFC, SEC16B, EPN3, ALKAL2, RBM11, ICAM4, STAB1, SNX8, MFSD6L, PPP1R16B, ELOVL5, EIF3J, BIN2, GPR84, LYSMD1, SNRPE, AGR3, ITGA5, GPC6, LINGO4, HPSE2, SELENBP1, FOLR3, IGDCC4, AOPEP, BEST1, NAV2, HNRNPF, CFAP157, PIK3R3, TXLNB, TM9SF3, PLEKHH3, C1orf226, MPPED1, BRINP3, ANXA4, EYA3, HERC5, MELTF, TIPE1, FAAH, TNN, HSPB2, RIMS3, TMEM62, FOLR2, PTGDS, YIF1A, RPS6KA4, APOL3, CXCL5, MFRP, ARHGAP9, LRATD2, CARD10, COL6A3, TMC2, ST8SIA6, OTOR, KCNG3, APBA2, MRAS, INHA, TENM4, PTX3, NR4A2, SLC7A6, FLAD1, SRMS, SSBP3, EPHA1, FCRLB, HIC1, UNC5CL, LBH, TLR9, GCFC2, POLD3, SPATA33, PFDN2, NSUN7, CSPG4, FAIM2, KCNMA1, SESN2, ANKRD40, ENOX1, ATP2B4, ADAM22, CD6, RPS5, STK11IP, UGT2B15, APEH, SIGLEC9, CDT1, STAT3, PTN, TSGA10, RP1L1, CNTF, CFD, FUT7, TNR, SORD, VENTX, TRAP1, ADH6, ANKRD45, NOD1, NLGN1, CSRP1, NQO1, DPT, CCDC85A, KRT14, XPNPEP1, ANKRD10, KIF1C, SESTD1, ANKMY2, ADCY4, IFRD2, CORO1A, TREML1, ORC2, HOXA9, PLEKHA2, SLC29A3, RFTN1, TREML2, GCSAML, SSPN, S100A9, TRIM56, ZKSCAN1, LRRC66, LHPP, CRLS1, CD163, SEPTIN11, DMTN, NIBAN2, NR5A2, UGT2B7, PCDHA1, PXMP2, MLPH, SLC44A2, SLC26A1, GNPAT, DLG2, GLYR1, C10orf105, GNB4, CPNE4, FAM163A, HES2, TAFA2, CCDC91, JPH2, SERPINA4, LUZP1, TMEM200B, GLYCTK, PSME1, ADAP2, TPX2, SYTL2, SIX3, PCDHGA7, RAB34, LAMC1, NRTN, P2RX7, ANTXR2, ADAMTS5, SLC5A3, ECI1, CPVL, MRPS9, ALPL, TAF1A, RAB5A, PEG10, CASTOR2, C1orf210, PIEZO2, B4GALT6, SLC10A2, HEMK1, P3H2, BLK, CTBP2, EBF1, RASEF, ECH1, BLNK, PPP1R9A, EMP1, LGALS8, F11R, ZNF565, MERTK, ITIH1, COMMD4, ANO9, TSC22D1, TRPC4, GRM3, BMAL1, RD3, FAM124B, CDS1, SERPINB9, CCNI, AKR1C3, PKD1L2, BCO2, RUNDC1, GTF3A, COL1A1, UGT1A9, IKZF1, INSR, C1orf35, TEKT5, TAF4, LAMA3, FBXL7, TIPE2, F2, TMEM74, SLC25A37, LAMC2, NDOR1, GIPC1, DOCK8, PTBP1, MVP, TSPAN9, COP1, MACIR, POLR3D, ARRB2, SEMG1, PLA2G5, GPR55, NFXL1, UQCRQ, BCKDHA, SLC1A3, SLC25A15, SLC2A9, SORCS3, CDH2, SNTB2, ZNF438, DECR2, MIER1, REC8, CHAC1, ARHGAP26, GALNT13, METRNL, TNFSF10, MCC, SLC22A23, GNAI2, YIPF2, ZFPM1, PCDHGB4, TRAF3, APBB2, PACC1, CAMK2G, CRCP, CD37, PLEKHS1, ANKRD44, TMEM204, SPATA31G1, AGAP4, OSBP, SPATA6L, FOXP4, RPP21, KCTD6, GP1BA, GALNT1, SLC25A23, ZNF385B, SH3GL1, ATP5ME, NTNG1, COG5, MYO1F, CAPN8, PCDHGA3, FCGR2A, BACH2, CD93, CAPN13, ZBTB42, LAMA5, LYN, SORBS1, RASL10A, MTHFD1L, HBG1, ACTN4, FGL2, ISL1, CILK1, SPATA45, TBKBP1, TNNT2, CGN, FRMD4B, ZEB2, GJA1, CD300LB, DSE, DHRS11, LRRC56, WDFY1, CPED1, EPB41L4B, FOXA2, RRBP1, SCAMP4, NTN3, GPR68, TCF20, CTSE, ID3, ZDBF2, CREB5, GOLT1A, TMC4, PTAFR, CDC42EP4, SNCA, TMEM26, DNMBP, B4GALNT1, EDEM3, ENAH, CEACAM3, ARG2, WDR5, DNAH11, BTNL8, PTK7, CFAP45, MTMR11, RASA3, CXCL10, RXFP4, IL31RA, SFTPA1, MINK1, ANKRD35, VOPP1, PRRG2, AP1S3, DNAH6, GRAP2, VAV2, GNA12, RAP1GAP, NOMO3, DEPTOR, SUCLG1, RCAN3, CD244, NFYB, GPX2, LHFPL2, IKZF4, APOL4, IYD, PLK1, CLK2, FAM177B, CD22, VNN2, TTC24, OTUB2, IFNLR1, SYS1, CD248, ZMAT3, SLC4A2, DAPK2, CXADR, CD300C, CETP, FAM107B, AGMO, KLF3, OXT, NUDT15, RAB40C, IQUB, MACROD1, HCST, CPSF3, SPRED1, UQCC4, A1CF, PXK, PAK6, FAM78A, ADAM15, LNX1, CYB5A, OLA1, GCOM1, RIPK4, LGALS12, CIB1, MUC17, FDFT1, ATP5F1B, CA9, OSBPL5, STPG4, RGCC, SMG7, ITGA2, SLC27A4, SPATA2, RILPL1, LRRC8E, CTSK, ARPC1B, PGAP4, ATP6V1B2, ELF3, MS4A4A, MICU1, CASQ1, MMP16, IL17RC, GGT6, TRIM8, ESRP2, FARP2, RIPOR3, HACD3, TEX264, CABCOCO1, ALDOB, CD84, SDCBP2, RNF216, CD1D, LRIG3, CHSY1, MIDEAS, PRSS8, MGAT4B, STARD10, ST3GAL4, CCL23, OXER1, MYLK, TSTD1, TMEM184B, USP25, TRAF3IP3, ZC3H12D, MMRN2, XYLT1, ARID5A, TFF3, TMEM273, CALCA, FANCF, PLD2, AFAP1, AFF3, KRTCAP3, SUSD5, TMIGD2, MTIF3, ALDH3B2, FCER1G, AKR1C2, ACP7, KCNAB2, NAT8, ATP8B1, DCK, GPR83, RHD, SLC35D2, MEX3A, QTGAL, CDC16, C6orf132, USH1C, AP3S1, SERPIND1, MEP1A, DNAH2, NKD2, STX3, RTKN2, RASSF6, KLF7, ZC2HC1C, ARHGEF28, EDIL3, MGAT1, DCLK2, ACAA1, LNX2, ADAM12, CDK11B, E2F8, RMDN2, XCL1, IL16, TMEM63A, SERPINE1, CCN2, OLR1, DST, MICB, ITGB7, SH2D3C, RAB17, PAK4, SLC9A4, ERBB4, SNCG, GPR21, SMCO4, LEAP2, PLPP6, THSD7A, PSTPIP1, DSTN, ELP3, PRSS23, CLEC14A, TMEM71, NAALADL1, MPL, DRD4, FBXO36, FAM221A, SPA17, SLC35B4, TOLLIP, SSTR5, GCM1, NEBL, C11orf52, LRRC71, NUDT14, GSDME, RAB42, ROBO4, LYPD1, GBF1, DPP6, ZNF677, ECRG4, FGA, EIF2AK2, COL4A2, P2RY6, NUP153, PTCHD4, LETMD1, GSR, BZW2, UBD, PSME3IP1, DIO1, CYP39A1, LAMA4, R3HCC1L, C2orf15, XRCC3, TACC2, SH2B3, AFTPH, CDK6, SCARB2, NAV1, KLHDC8B, NUAK1, GPR65, SSR2, CLMB, ICAM3, NSMCE1, LAMB1, CFDP1, PCDH10, AKAP19, QNG1, STX1B, CCR7, SACS, RAB19, HSPG2, RALGDS, CARTPT, CCNY, ARHGAP30, ICAM1, TMEM184A, RAB26, ZNF860, ADAT3, UVRAG, ATRNL1, PLEKHA6, SYNDIG1, LAT, TRIOBP, CGB5, SOX18, KLHL6, SLC9D1, CES2, NOL10, KCNK1, STARD4, MUC6, VPS37C, KIF16B, C3, EFEMP1, DHRS7B, ANKRD24, DYNC2I2, DDX60, LAD1, PCYT2, GTF2IRD1, ANKS4B, UNC5B, FHIP2A, TET1, CDC42BPG, ATP2C1, CCN1, PLEK, PNPO, MRPL43, TMEM229B, ZNF423, STEAP4, FCAR, SIRPB2, NANOG, PACS1, GNB5, XRCC1, FCRLA, SFMBT2, CMAS, LRRC73, INPP5A, COL12A1, USP5, REEP3, CLMN, ATP13A4, TACC1, CALML4, C4BPB, SLC35F3, MRPL48, GATA6, CLEC5A, ARMC8, SLAMF9, SACK1F, MYCBP2, PTPRS, XRCC4, EDEM1, HNF4A, FES, NAXD, PCDHGC3, CDK5RAP1, TMUB1, COL7A1, ADAMTS10, VWA5A, SLC43A3, ELANE, DPP10, BRMS1, PCDHA6, PANX1, ST7, PURG, BCL6, MRGPRF, EIF4G1, YPEL1, CLEC4E, TNFRSF19, ANKRD40CL, PCSK5, SNCAIP, C19orf38, DDR1, NAGK, PADI4, FGR, LARP1B, SIPA1, PEAR1, KLHDC2, RNPEP, CARD8, PAQR6, DHFR, PEA15, TBK1, NHSL3, FOXP1, ARHGEF11, RUNX2, EML1, FRZB, ENO1, HCN1, GHRHR, GINS2, RAB25, TMEM139, GGACT, RIOK3, RNASE2, TYMP, ALPK2, SFTPA2, NALCN, ABL2, IFRD1, DNAJA4, PKM, MFAP4, CLCNKA, LCP1, EPN1, SHISA9, F5, C1orf162, PIEZO1, KANK3, TMEM120A, EDAR, PRMT8, MSMO1, GFOD1, CNOT11, IQCC, RAP2A, TUBB, DENND2D, DISP1, RRP12, MAP3K12, MAP1A, PCED1B, THPO, DNAI2, CAVIN1, PRRX2, CRHBP, HMGA1, NR2F1, VAMP5, ISM1, TSC2, CNTFR, DAB2, RPS6KL1, PLXNA4, IGFLR1, FYB1, TTYH3, GUF1, PEX26, BPGM

Column: 41598_2020_58290_MOESM3_ESM.xlsx-Methylation_Up_in_SNF_Subtype1-Hugo_Symbol
Caption: Supplementary File 2
Genes (45): TFR2, GJA1, CNTFR, NTNG1, GPR85, RPP30, WDR17, NPY1R, PAK2, SLC35F3, SEMA3E, CDH2, CR2, RUBCNL, IQUB, CCDC85A, PLPPR5, RASL10A, CCDC169, ISM1, SLC43A3, B4GALNT1, GABRB2, SNCA, NTN3, CPNE4, ARPC1B, PTX3, IL1RAP, CAV1, FGF5, H2AC25, LRP12, RBM11, SPOCK3, VIM, KANK4, DST, ESPNL, EMP1, GPC6, RUNDC3B, VEGFC, PRKD1, SYCE1L

Column: 41598_2020_58290_MOESM3_ESM.xlsx-protein-Hugo_Symbol
Caption: Supplementary File 2
Genes (90): BIRC2, SMAD3, MYH11, CLDN7, SERPINE1, SYK, FOXO3, IGFBP2, CDKN1B, MSH2, EEF2K, TP53BP1, HSPA1A, CASP7, YAP1, RBM15, TUBA1B, EIF4G1, NRG1, ERBB3, FN1, CAV1, PDK1, NRAS, XRCC5, PECAM1, BRD4, PREX1, TSC2, MS4A1, BAK1, BID, MTOR, MRE11, RPS6KA1, PRKCA, CHEK1, PARP1, CHEK2, SRC, STK11, INPP4B, ACVRL1, JAK2, EPPK1, CDKN1A, CCNE1, STAT5A, CDH2, BAP1, CCND1, KDR, WWTR1, XRCC1, CTNNA1, STMN1, CDH1, COG3, ERCC1, ERBB2, COL6A1, DIABLO, RAD51, YWHAB, PTEN, GAB2, ABL1, RAB25, RAB11A, ANXA1, ACACA, EEF2, RPS6, ESR1, PRKAA1, BRAF, SQSTM1, RPS6KB1, TSC1, BCL2, NOTCH1, BCL2A1, BRCA2, ARAF, PDCD4, SMAD4, YBX1, ADAR, ETS1, CTNNB1

Column: 41598_2020_58290_MOESM3_ESM.xlsx-protein_Up_in_SNF_Subtype1-Hugo_Symbol
Caption: Supplementary File 2
Genes (49): CTNNA1, JAK2, PRKCA, PDCD4, ERBB3, YBX1, ADAR, BRAF, ARAF, PTEN, TP53BP1, MSH2, CTNNB1, EEF2, XRCC5, SYK, EPPK1, EEF2K, COG3, RPS6KA1, INPP4B, SRC, STAT5A, ERCC1, BIRC2, IGFBP2, RPS6, CDH1, EIF4G1, CHEK2, BAP1, ACACA, PRKAA1, PARP1, TSC2, ERBB2, GAB2, TSC1, DIABLO, RAB25, MTOR, SQSTM1, BRD4, CLDN7, KDR, PDK1, CCNE1, RBM15, TUBA1B

Column: 41598_2020_58290_MOESM3_ESM.xlsx-protein_Up_in_SNF_Subtype2-Hugo_Symbol
Caption: Supplementary File 2
Genes (38): RAD51, BAK1, BRCA2, SERPINE1, COL6A1, FN1, CAV1, CDKN1A, CDH2, ANXA1, BCL2A1, WWTR1, NRAS, SMAD4, CDKN1B, PECAM1, NRG1, HSPA1A, CCND1, MS4A1, ESR1, MYH11, YWHAB, XRCC1, STMN1, PREX1, MRE11, BCL2, FOXO3, ETS1, ABL1, BID, RAB11A, ACVRL1, NOTCH1, YAP1, CASP7, STK11

Column: 41598_2020_58290_MOESM2_ESM.xlsx-Kinase_Enrichment_Results-Node_Name
Caption: Supplementary File 1
Genes (20): RPS6KA5, SRC, MET, CDK7, ALK, MAPK1, AKT1, HCK, RPS6KA1, RET, RAF1, RPS6KA3, JAK2, RPS6KB1, MTOR, EPHA3, JAK1, FGFR4, FGFR3, PDK1

Column: 41598_2020_58290_MOESM2_ESM.xlsx-Methylation_SNF1_KEGG_Pathways-Genes
Caption: Supplementary File 1
Genes (17): PAK2, NPY1R, B4GALNT1, CAV1, H2AC25, VIM, PRKD1, GABRB2, IL1RAP, CNTFR, VEGFC, ARPC1B, CR2, SNCA, GJA1, RPP30, FGF5
